Paper: PMC11589759
Source: Rummagene, which extracts columns of genes from supplementary tables. Genes are given as human symbols even where the study used another organism, and not in the table's order.

Column: 41467_2024_54602_MOESM1_ESM.pdf-24-I_S
Genes (5): TBCA, AMACR, CS, CTSG, JUP
